Gene lists read by software from the paper's tables and supplementary files (Rummagene). Names were converted to human gene symbols, whatever the organism studied; row order is not kept.

Genes (23): LPL, LRRFIP2, DDTL, MYH11, LIPA, GSTT1, HLA-C, GDI2, FKRP, HLA-DRB1, COG5, FHL3, GSTM3, HLA-DQA2, ZFP57, ANKDD1A, NDUFA12, PTGR3, SMIM19, FADS1, SNRPD2, ERAP2, BORCS7
Column: mmc2.xlsx-Table_S7-Unnamed_2; mmc2.xlsx-Table_S8-Unnamed_2

Genes (20): HLA-C, LRRFIP2, NDUFA12, ANKDD1A, HLA-DRB1, FADS1, FHL3, GSTM3, GSTT1, ERAP2, MYH11, COG5, SMIM19, ZFP57, LPL, FKRP, PTGR3, DDTL, LIPA, SNRPD2
Column: mmc2.xlsx-Table_S9-Unnamed_2

Genes (39): LRRFIP2, THEM4, ATP6V1G2, NUDT3, VDAC2, NT5DC3, TMEM258, ST6GALNAC3, FHL3, FKRP, HMGN4, AGER, LIPA, ABCG2, FAM167A, ANAPC13, SLC18A2, SLC2A4RG, CCHCR1, HLA-DQB2, LY6G5C, NSUN4, ZFP57, DDTL, DIXDC1, PBX3, UFL1, CTSW, HLA-DQB1, GGCX, DDR1, COG5, VARS2, GDI2, SNTG2, FAM177B, ZNF391, LPL, IREB2
Column: mmc2.xlsx-Table_S11-Unnamed_2

Genes (22): GGCX, AGER, NT5DC3, LPL, VDAC2, LRRFIP2, FHL3, FKRP, UFL1, SNTG2, NSUN4, LIPA, ANAPC13, DIXDC1, ZFP57, SLC2A4RG, CTSW, COG5, HMGN4, FAM177B, FAM167A, VARS2
Column: mmc2.xlsx-Table_S11-Unnamed_11

Genes (15): NDUFA12, PTGR3, FKRP, HLA-DRB1, ZFP57, HLA-C, LRRFIP2, FADS1, LIPA, COG5, GSTT1, LPL, ANKDD1A, MYH11, DDTL
Column: mmc2.xlsx-Table_S12-Unnamed_1

Paper: PMC12256824
